Paper: PMC11809887
Source: Rummagene, which extracts columns of genes from supplementary tables. Genes are given as human symbols even where the study used another organism, and not in the table's order.

Column: pone.0305511.s001.docx-1-Gene; pone.0305511.s002.docx-1-Gene; pone.0305511.s003.docx-1-Gene; pone.0305511.s004.docx-1-Gene; pone.0305511.s005.docx-1-Gene
Genes (18): CPA6 CSMD1 SLC22A3 PPARGC1A HNF1B KCNJ11 SLC47A1 CAPN10 GCK SLC22A1 TCF7L2 SLC22A2 STK11 NBEA IRS1 PCK1 SLC47A2 ABCC8
